Gene lists read by software from the paper's tables and supplementary files (Rummagene). Names were converted to human gene symbols, whatever the organism studied; row order is not kept.

Genes (8): CYP2C19, P2RY14, IKBKB, NPSR1, GPR55, CHRNA7, CNR2, HTR4
Column: pcbi.1003253.s003.docx-0-Gene
Caption: identify putative positive bindings of the active compounds across the two pknB PDB models (**Table S2**)  Docking scores for the active compounds across two pknB structure models. (DOCX)  Click here for additional data file

Paper: PMC3789770
